Paper: PMC8563343
Gene lists read by software from the paper's tables and supplementary files (Rummagene). Names were converted to human gene symbols, whatever the organism studied; row order is not kept.

Column: mmc3.csv--Gene_name; mmc4.csv--Gene_ID
Caption: sets, defined as the SNPs whose sum of PPA is >99% (Figure 4 ; **Tables S3**)  Table S3. Fine-mapped loci using eQTL information, related to Figure 4We found eQTL signals for 20 genes that colocalized with the COVID-19 GWAS signals at 11 loci (PP-H4 > 0.9). For each of these signals, we performed fine mapping using the coloc.abf function in the R package coloc. This table reports the information about the variant with the highest PPA at each of these signals. Specifically, we show locus, COVID-19 study, gene ID, gene name, eQTL tissue, PPA of each of the five colocalization hypotheses, the variant with highest PPA (including position, reference allele, alternative allele, and RS ID), its p value and effect size in the GWAS and eQTL analyses, its PPA, and the size of the 99% credible set
Genes (15): ABO, ARL17B, CEP97, ENTREP3, FOXP4, IFNAR2, IL10RB, LRRC37A, LRRC37A2, NXPE3, OAS1, OAS3, PTPRS, TCF19, TYK2

Column: mmc2.csv--Gene_name
Caption: (2) GWAS signal in multi-ethnic (lead variant highlighted in blue); (3) genes with eQTLs (**Table S2**)  Table S2. Colocalization between GWAS signals and eQTLs in 62 tissues at each of the 23 genome-wide significant loci, related to Figure 3The table shows the pairwise colocalization results between eQTLs and COVID-19 GWAS signals for each gene mapping into the 23 COVID-19 genome-wide significant loci. Shown are each locus coordinates (chromosome, start and end positions), gene ID, gene name, tissue tested for eQTLs, GWAS study, the SNP ID of the variant with the highest posterior probability of being causal, the p values of this variant in both studies, the number of SNPs tested for colocalization, the posterior probabilities of the five colocalization hypotheses, and posterior probability of the lead SNP. The colocalization hypotheses are (1) H0, neither study has a significant association at the tested locus; (2) H1, only the first study is associated; (3) H2, only the second study is associated; (4) H3, both studies are associated but the underlying variants are different; and (5) H4, both studies are associated and share the same underlying variants
Genes (393): ABI3BP, ABO, ACBD4, ADAM15, ADAMTS13, ADAMTS17, ADAMTSL2, AIF1, AK8, ALS2CL, ANGPTL6, ANKRD24, ANLN, AOAH, AP1M2, APOBEC2, ARHGAP27, ARL17A, ARL17B, ARRDC5, ASB7, ASCL1, ASH1L, ATG4D, ATP6V1G2, B3GALT4, BAG6, BAK1, BCAP29, BDH1, BRD2, BYSL, C19orf38, C6orf136, C6orf15, CACFD1, CAND1, CBLL1, CCDC12, CCHCR1, CCND3, CCR1, CCR2, CCR3, CCR5, CCR9, CCRL2, CDC27, CDC37, CDCP1, CDKN2D, CDSN, CEL, CEP97, CERS3, CFAP73, CHAF1A, CKS1B, CLK2, COG5, COL11A2, COL1A1, COL5A3, CRHR1, CRIPTO, CRYZL1, CSRNP3, CUTA, CXCR6, DAP3, DAXX, DBH, DCST1, DCST2, DDR1, DDX39B, DDX54, DHX16, DLD, DLG1, DLX3, DLX4, DNAJC28, DNM2, DNMT1, DONSON, DPM3, DPP9, DRC10, DRC9, DTX1, DUS4L, DYRK2, EBI3, EEPD1, EFNA1, EFNA3, EFNA4, EGFR, EIF3G, ELMO1, ENTREP3, EPCIP, FAM117A, FAM163B, FBXL12, FDPS, FDX2, FEM1A, FER1L6, FLAD1, FLOT1, FMNL1, FOXP4, FRS3, FSD1, FYCO1, FYTTD1, GALNT3, GART, GBA1, GBGT1, GFI1B, GOSR2, GPR22, GTF2H4, GTF3C5, HCN3, HDGFL2, HEXIM1, HEXIM2, HLA-B, HLA-C, HLA-DMA, HLA-DMB, HLA-DOA, HLA-DOB, HLA-DPA1, HLA-DPB1, HLA-DQA1, HLA-DQA2, HLA-DQB1, HLA-DQB2, HLA-DRB1, HSD17B8, ICAM1, ICAM3, ICAM5, IER3, IFNAR1, IFNAR2, IFNG, IFNGR2, IGF1, IL10RB, IL26, ILF3, IMPG2, ITGA3, ITGB3, ITSN1, KANSL1, KAT7, KCNN3, KDM4B, KEAP1, KIFC1, KRI1, KRTCAP2, LAMB1, LAMB4, LARS2, LENEP, LHX5, LIMD1, LINS1, LRCH3, LRG1, LRRC2, LRRC37A, LRRC37A2, LST1, LTA, LTB, LTF, LZTFL1, MAP3K14, MAPT, MATCAP2, MCCD1, MDC1, MDFI, MED20, MED22, MELTF, MICA, MICB, MPND, MRPL4, MSTO1, MTSS1, MTX1, MUC1, MUC21, MUC22, MUCL3, MYDGF, MYL3, MYL4, MYMK, NBEAL2, NCBP2, NCBP2AS2, NCR2, NCR3, NDUFB9, NFKBIL1, NFKBIZ, NFYA, NGFR, NRCAM, NRM, NSF, NXPE3, NXPH3, OARD1, OAS1, OAS2, OAS3, OBP2B, OLFM2, OLIG1, OLIG2, P2RY11, PAH, PARPBP, PAXBP1, PBXIP1, PCNP, PDE4A, PDK2, PFDN6, PGC, PHB1, PHF1, PIGZ, PIN1, PKLR, PLBD2, PLCD3, PLEKHM1, PLIN3, PLIN4, PLIN5, PMCH, PMVK, POU5F1, POU5F1B, PPAN, PPP1R18, PPP1R9B, PRICKLE4, PRRC2A, PRSS50, PSG1, PSMB8, PSMB9, PSORS1C1, PSORS1C2, PTH1R, PTPN11, PTPRS, PYGO2, QTRT1, RALGDS, RASAL1, RAVER1, RDH8, REXO4, RGL2, RING1, RITA1, RNF139, RPH3A, RPL24, RPL7A, RPRML, RPS18, RTP3, RUBCN, RUSC1, RXRB, S1PR2, S1PR5, SACM1L, SAMD14, SARDH, SCAMP3, SCN1A, SCN7A, SCN9A, SDS, SDSL, SEC61G, SEMA6B, SENP5, SENP7, SEPTIN7, SETD2, SFTA2, SGCA, SH3GL1, SHC1, SHD, SHFL, SLC26A3, SLC26A4, SLC2A6, SLC35B1, SLC39A7, SLC44A2, SLC50A1, SLC6A20, SLC8B1, SON, SPACA9, SPATA32, SPOP, SPPL2C, STAP2, STH, STKLD1, SURF1, SURF2, SURF4, SURF6, SYNGAP1, SYNJ1, TAC4, TAP1, TAP2, TAPBP, TATDN1, TCF19, TFEB, THBS3, TICAM1, TIPE1, TMED1, TMEM158, TMEM50B, TMEM65, TMEM92, TMIE, TMIGD2, TNF, TPCN1, TREM1, TREM2, TREML1, TREML2, TREML4, TRIM46, TRMT10C, TSC1, TSPO2, TTC21B, TUBB, TYK2, TYW2, UBL5, UBXN6, UHRF1, UNC5CL, USP49, VARS2, VAV2, VPS52, VSTM2A, WDR46, WNT3, WNT9B, XCR1, XYLT2, YJU2, YY1AP1, ZBTB11, ZBTB22, ZBTB7B, ZBTB9, ZGLP1, ZNF652, ZPLD1
